Paper: PMC11830093
Source: Rummagene, which extracts columns of genes from supplementary tables. Genes are given as human symbols even where the study used another organism, and not in the table's order.

Column: 41467_2025_56911_MOESM1_ESM.pdf-0-Gene_Log_Fold_Change_q_value2
Genes (10): DESI2, FAM110D, FKBP14, GNPNAT1, HTR2A, PRR11, SMIM15, SRBD1, ZNF367, ZNF492

Column: 41467_2025_56911_MOESM1_ESM.pdf-0-Gene
Genes (17): ACTBL2, ADM, AGT, CBLN2, DESI2, GNPNAT1, GREM2, HEATR1, NPPB, P3H2, PRR11, SBSN, SMIM15, SRBD1, TBX10, TMEM130, WNT5A
